Gene lists read by software from the paper's tables and supplementary files (Rummagene). Names were converted to human gene symbols, whatever the organism studied; row order is not kept.

Genes (5): IGF1R, ERBB2, FGF19, CDK12, CCND1
Column: pathol-2025-04-348.nxml-Table_I-Gene

Paper: PMC12620945
